Paper: PMC9732137 (part 12 of 14)
Source: Rummagene, which extracts columns of genes from supplementary tables. Genes are given as human symbols even where the study used another organism, and not in the table's order.

Column: mmc5.xlsx-LUAD-Name
Caption: Supplementary data 5
Genes (604): BMP10, CDC25A, WNT10A, KIF17, ITGB4, CTSV, UGT1A8, EPHB1, AFF3, A2M, KIFC1, DLGAP5, FLT4, HSPB8, INSM1, ASF1B, CCNB1, CDH2, FGF7, UGT2B7, HABP2, P2RX1, SCIN, P2RX2, SLC9A2, MET, RHAG, ADRB2, ST14, HNF1A, GRIK2, PBK, GATA2, H3C15, MAGEA11, BUB1B, TGFBR3, CSF3R, CSF3, MDK, CNTN6, SPTA1, ECT2, DPP4, OTX1, KIF4A, VIP, GAD1, TGM1, OTX2, VWF, ALAS2, FGG, NPC1L1, DTL, HMGA2, GRK1, SPC24, CDH3, F2, POLQ, SPP1, FCAR, HMMR, AVPR1B, PSG1, PCSK1, CALCB, ORC1, TPX2, ANGPT4, ISL1, MUC16, HBZ, GPC3, TRIP13, PSCA, IGFBP3, E2F7, SRMS, FHL5, ANKRD1, CALCA, PRSS2, NEXN, ACVRL1, KLF2, GRIK4, NCAPG, CRYAB, MPO, ROBO3, SCN1A, NR4A1, GTSE1, CP, HJURP, OPRD1, UHRF1, INHA, MYOC, SLC2A4, RCVRN, SKA3, TFF3, HBA1, PTK6, ADM2, GRK5, CAMK2N2, SCUBE1, PRTN3, CXCR1, TOP2A, UPK3B, GYPA, TBX2, TSHB, ERCC6L, ANGPTL1, ITGA2B, PLA2G4A, RMI2, COL17A1, ACKR1, MCM2, MUC6, CNGB1, PTPRB, PNLIPRP2, CNN1, ADCYAP1R1, FBLN1, CDH1, GABRR2, PKP2, ERG, RAD51AP1, GP6, BCL2L14, DEPDC1, DLK1, CTRB1, CDCA2, AHNAK2, SLN, MYT1, VIPR1, H1-5, CSRP3, DES, ESPL1, KREMEN2, E2F8, GJB1, APOC3, SMAD6, RNF43, SLC2A2, CXCR2, NTRK3, MUC3A, MYBL2, KIF18A, CDCP1, RNF112, KIF15, CCR8, PTPRN, CLDN1, KISS1, ALOX12, SPRR1A, GINS2, AHSP, CENPA, FPR2, HOXA5, H2AC13, MUC20, CLDN3, CRHR1, PRLR, SPAG5, CASQ2, CA9, CAMK2A, MYBPC3, CHRNA1, COL1A1, EPHA8, TTK, GHR, BUB1, WNT7B, FBLN5, CAV1, PTTG1, CDKN2A, SERPINE1, ABCA4, THBS1, LAMC2, CALCRL, NEK2, STK39, TWIST1, CDT1, MMP3, RET, ETV4, CA10, AZU1, IGFBP1, H3C12, G6PC1, CTSG, RGS20, RRM2, FZD9, RAPGEF4, TFF1, ADAM2, CXCL13, GPR37, PAX5, CHRNA5, CD24, FOXO6, USH1C, NR0B1, TRPC3, UPK1B, NEFL, KIF20A, VIL1, FGF10, UGT1A10, TBX3, DMBX1, MELK, LAMB3, CDC20, EGLN3, CLGN, SLC6A4, AKR1C4, CDH23, GPR146, RAMP2, PI4K2B, GCG, SPDEF, HOXC8, CDK1, AGR2, PPP1R15A, ACTC1, TFAP2C, KNG1, PRKCE, NR4A3, FXYD1, ADIPOQ, TERT, DEFA1B, CACNA1B, SLIT2, LYPD3, USHBP1, CDH13, ADAM12, HBG2, CDC25C, EFNA3, FOXA1, FGA, PROC, CDX2, TBX5, UBD, CGB5, STIL, PKDCC, SYT7, SLC2A1, GRIN2D, MSI1, MMP13, GRIN1, PNLIP, GABRR1, PTX3, PFKP, JPH2, NME1, TIE1, PGR, BMX, ALPI, CSNK1A1L, CGA, RECQL4, HNF4A, SYT14, SOX2, FHL2, PKP3, TENM4, SPTBN2, NCAPH, ADH1A, GFI1B, CLSPN, TMPRSS6, SYN2, PTTG2, CAPN3, DAZL, IL33R, ACKR5, HSD3B2, PADI4, GABRG2, TSPYL2, CHRNA4, APOA1, CD36, CDKN3, TTN, PAEP, MUC2, FOXP3, CCNF, CYP2B6, SULT2A1, ITGA11, RGCC, IL21, DPP10, HOXA10, TCAP, HSPB2, TNR, CENPE, EPAS1, HTR3A, COL2A1, GJB3, ZWINT, THBD, WNT3, FGR, HMGA1, EPHB2, NEFH, CASR, KRT18, CDCA5, KCND2, FGF2, SORBS1, NOTCH4, GPRASP1, PMCH, F7, PGLYRP4, MMP7, HOXC11, TRPC4, MAD2L1, CDK5R2, CCNB2, SKA1, FGB, FSTL5, CHEK1, KRT1, FEN1, FUT2, CRLF1, CCL22, WNT2B, SLC7A11, CNTFR, CDC45, KCNK3, S100P, BPI, SOX10, CTSE, TIMP3, EDNRB, DAZ1, PPBP, DKK1, ABCC3, BRIP1, SRPX, DSP, GRIN2A, TG, PITX1, IL6, HOXA4, CD163, KLK3, FHL1, CCNE1, NPR1, FERMT1, ACTG2, CHMP4C, EGF, CDH5, AGTR1, SLC15A1, GNRH1, ELN, MC4R, FCRL4, ROBO4, CDH17, HLA-DQB2, WNT3A, ITGA7, LGR4, UBE2C, CD79A, KIF11, SLC6A3, IL37, NUSAP1, EFNA2, APOA2, FUT8, LCT, EFNA4, LAD1, TGFA, FCGR3B, KCNA5, PF4, KAZN, PLK4, ANGPT1, NGB, IL18R1, UCN3, F10, DEFA3, LIPF, KIF2C, CASKIN1, CAV3, ASCL1, GINS1, SDC1, AOC1, KPNA2, MYCN, ACE2, MYL2, AURKB, CIT, MME, BIRC5, AFP, FGL1, CDC6, DSG2, TLX1, SHCBP1, HBB, SIX3, AURKA, GUCY2C, CALCR, ORC6, CACNA1C, ASPM, HECW1, ZBTB16, MSLN, PKMYT1, SPTB, OPRK1, MCM4, KIF23, AGER, BAAT, USH1G, F12, PPP1R1B, PLEKHG6, NTS, GJB2, UGT1A6, PTHLH, CYP26A1, HNF4G, UGT1A1, ANKS4B, ACTA1, GH1, MKI67, RAD51, PTH2R, MMP12, KLF9, GDF2, GPM6B, LCAT, CXCL14, NPPA, CLDN5, CHRM2, SCUBE3, CDH18, AMBP, CRABP2, IL18RAP, ADM, MUC4, ZPLD1, PLAU, FGF5, CLDN4, CAMP, MYOCD, MMP1, CLPS, GINS4, HSPB3, GRIA1, CKS1B, DEPTOR, NDC80, NEUROD1, CDCA8, CHRNB4, SPC25, PPP1R14A, TAL1, PLK1, ELANE, FOXM1, SYT16, CENPF, HTR3B, TFAP2A, HSPB7, ATP1B2, HSPB6, SSTR5, SIX1, CCNA2, NFASC, TUBB1, PGLYRP3, TEK, FGF17, PCSK1N, EYA2, SLC22A10, MCM10, PECAM1, ACTN2, KLF4, MUSK, DUOX1, REG4, NUF2, RSPO4, ATP1B1, RYR2, GATA1, RIMS2, UGT2B15, CEP55, CFP, SH2D3C, FZD4, KRT8, SLC12A1, MS4A3, FGF11, GDNF, CEACAM3, S1PR1, MYH2, PMAIP1, GADD45B, SST, SLC4A1, F2RL1, FGFR4, CENPU, RAMP3, TP63, ADRA1A, RSPO1, KISS1R, GJB6

Column: mmc5.xlsx-LUSC-Name
Caption: Supplementary data 5
Genes (978): NET1, HOXD13, FOXA1, LCAT, STAP2, RASGRF1, LYPLA1, DAO, ANGPT1, RECK, PTGER1, ARTN, GATA4, SCN1A, EDNRB, DKC1, PAG1, CDH17, CCR8, EIF4EBP1, IHH, SCN2A, TNFSF18, PITX1, UBD, CXCL3, CFHR4, SLC2A1, PRTN3, GABRR1, ITGB4, ADCY10, SKP2, MIA, SOD3, AHSP, ADH1A, FOXL2, SFN, CSTA, TRPC6, SLC15A1, UBE2C, HBG1, UGT1A10, CYP17A1, KRT17, RUVBL1, CLEC2A, GRK5, OLR1, KCNG3, USH1C, KRT14, BRCA1, GAP43, TOP2A, MYOC, CENPA, GPI, EFNA2, REG4, RAMP3, PRC1, MUC2, VWF, SH2D3C, TGM1, DSC3, CUBN, POLR1G, CTHRC1, DLK1, CENPH, CXCL2, PLN, TGFA, LMCD1, CNN1, UCHL1, FSTL5, EZH2, COL9A3, CDCA7, NR2F1, RUNX1T1, LRRC4, CASKIN1, GPRC5A, CDK5R1, PTGIR, ORC1, LAD1, EFNA3, UGT2B15, IRF6, NHERF2, PGR, ADRA1A, FZD7, DSC2, PAX6, GRIA1, HOXA5, NLRP7, CCNA1, IL31, MSI1, MSX2, BRIP1, SIX3, RMI2, ARRB1, COL9A1, TBX3, FGR, MFAP4, FCRL4, ESPL1, WNT9B, MMP8, KLKB1, CD36, MARK1, GPNMB, ATP1B2, SLC9A2, TTK, FANCI, AFF3, LINGO1, PGLYRP4, ANGPT4, MUC7, SYT1, NR4A1, PTTG2, DES, ASCL1, EXO1, RECQL4, GATA1, UGT1A7, MEI4, RFC5, PAX7, TNR, TERT, NR0B1, FOXG1, BUB1B, CENPQ, APOH, CHRM1, FGF5, SLC26A3, GTSE1, CDK1, CLDN16, CCNE2, DLL4, FBXO43, LHX3, HOXA10, MFAP2, ITGA11, CDCA2, DSG3, CHIA, MYL1, CLDN18, ADRA2B, DLGAP5, CAMP, PTPRB, S100A7, PENK, ACKR1, TNFRSF18, TXNIP, NPPA, ALX4, H3C15, TENM4, CEP55, ZPLD1, ESPN, SLIT2, FHL5, CXCL13, E2F8, MPO, CAMK2A, CDC6, STAR, LIN28B, NTNG2, KIF20B, PGC, EPOR, PRKCE, KRT5, DSP, LMX1B, MRC1, CENPU, KREMEN2, CDCA8, ENG, CNTNAP2, LEP, HOXC8, CCDC17, NCAPG2, NPW, DDR1, MYH2, GP9, FHL1, DUSP1, TRIM31, TNFSF11, CHGB, VIL1, SLC6A4, MKI67, ADRA1B, PTPRZ1, RAD54B, NPY, DRD2, TSPYL2, HSPB8, PLK1, LAMB3, WASF1, HBB, DEPDC1, CHRNB4, MYRIP, HMGA1, TRIM63, C1QL1, NTRK3, GATA2, MAGEA11, IL20, ACTG2, NR5A1, SSTR1, MAPK6, PITX2, ACKR3, SORBS1, CNGB1, CD93, AURKB, CDH23, HTR7, FCN1, RFC4, ALX1, RSPO1, SPRR1B, NTS, POSTN, CLCA2, CSF3, NEK2, EPHA1, DACT3, NEFH, ITGA2B, SRMS, ITGA6, EPHB1, LRRK2, MUSK, CLSPN, LTK, SASH1, PREX1, JUP, MMRN2, CRP, ASF1B, MCM2, SYT16, F2RL3, NXPH1, ISL1, CBLC, FFAR2, PEAK1, FLI1, RXRG, NUSAP1, GKN2, BORA, L1CAM, GADD45B, FOXI1, RAPGEF4, DBH, PPP2R2B, LGR4, SKA3, HSPB7, SHC2, CHEK2, ELN, CCNE1, GPR146, JPH2, S1PR1, FABP5, KLK3, WNT7B, TFAP2B, IL6, MMP7, MYBPC3, GNGT1, MEFV, EPHA6, FCGR3B, IL31RA, RBBP8, MIF, CTSG, PTPRM, ART1, VRK1, WNK4, HMGA2, NPBWR1, NCAPG, GALNT3, E2F7, LIN9, MMP1, HOXC11, CTRB1, TXN, CNTN6, MCM5, MAP3K12, GRIN2D, AGER, LMNB2, KIFC1, LAMA1, AQP4, TUBB1, SERPINB2, ACVRL1, EME1, MC5R, MYOZ1, CSF3R, NEFM, ITGB8, DRD5, DPP10, APOA1, CHRM2, KLF5, IL18R1, FHOD1, FGF4, GNRH1, SERPINE2, AVPR2, KIF2C, CD9, BIRC5, PCDH8, PKMYT1, RAD51AP2, PKP1, KCNB1, GINS4, KDR, FGF18, TFF1, TK1, CD163, ST14, CTSV, ALDH1A2, LPL, HOXC13, GDF2, HHIP, TRPV4, PTPRN, ITIH3, RNF43, ROBO4, SLC6A2, DAZL, CXCL6, DPYSL2, SLN, CRHR1, TTBK1, TTN, ERCC6L, CXCR2, CCNB1, GRHL2, HGF, F10, SPINK5, SCUBE1, NDRG1, ALK, TGFBR2, TNNC1, PRLR, TTR, MYOD1, CSN1S1, EYA2, CEL, TRAIP, PTHLH, DMBX1, FXYD1, SMAD6, ZWINT, MDK, GRIK4, ABCC2, ERG, FLT4, RSPO4, COL1A1, COL11A1, NFE2, HOXB1, TICRR, TUBA1C, PROC, CDX2, CDK5R2, MYB, ALAS2, GRM4, HECW1, TEK, HOXC10, NPDC1, TWIST1, IL12RB2, DEFA3, PAK1, KIF20A, AMY2A, SPINT2, CD24, TIMM8A, PBK, OIP5, PGF, MAP7, PSG1, PTGFRN, HBA1, TFAP2A, CDH1, P2RX1, FGF10, WNT4, CKS2, RRAD, GJB2, KLF9, FGF11, TIMELESS, TYMS, PTPN21, TNS4, MRAP2, CLPS, TIE1, HELLS, AGRP, SYT14, SFTPB, MPL, MUC4, GMNN, EPPK1, APOC3, PIWIL1, SMO, NHERF1, POU3F1, FUT2, PODXL, SNAP91, KPNA2, CXCL14, CHEK1, LEPR, BLM, CDH3, AQP1, TPD52L1, FERMT1, KLRF2, MC4R, GINS1, CHRNA3, VIP, PZP, CCR10, RTN4R, FGF19, IGFBP3, TRIM71, CLDN19, GFAP, CA9, MAD2L1, GRIK2, HLTF, CHAF1B, KIF11, CKS1B, FBN2, NLRP3, EGLN3, SPC24, CAMK2N2, SRPX, KIF23, RAD51, FPR2, TLX1, KIF4A, HMX3, ALOX5, PCNA, FCAR, RYR2, E2F1, SPTBN2, RMI1, MMP12, LAMC2, RGCC, DAPK2, CDH7, CLEC14A, ZEB2, LMNB1, LCT, CSNK1A1L, CDX1, PKDCC, CCNF, CHRNA5, ANGPTL1, PLAU, SIAH2, IL18RAP, HK2, IL33R, RIMS2, SHC3, NELL2, ACTA1, PKM, SLURP1, EPHA8, DEFA1B, COL4A6, MRAP, PDK1, GRIN2A, CCT5, FRY, CDH5, WNT10A, FFAR4, ATRNL1, RAMP2, EDARADD, PTK6, TRIP13, OTX1, CHRNB2, EMX2, NGFR, YEATS4, CACNA1B, MYOCD, PGLYRP3, CAPN3, MCM8, GH1, SNCB, CP, CDKN3, PMCH, NRXN1, PAX3, ETV4, CALML5, HBZ, ASPM, MCM10, HMMR, IRS4, NRG3, TFAP2C, NTRK2, F12, EPAS1, OPRK1, DCX, ADD2, SMC2, AZU1, KCND2, CPB2, FEN1, NDC80, ERBB4, TBX5, PTH1R, SPAG5, PNLIPRP2, GFRA3, CDC20, H3C12, NUF2, FZD9, UPK1A, KCNN1, CCNA2, SPRR1A, NR4A3, H2AC13, PPBP, AGTR1, TGFBR3, MELK, ADM2, SUV39H2, REC114, GDNF, ARHGEF17, TRPC3, FGF8, AOC1, MCM4, PAEP, FZD10, PPP1R14A, CASQ2, SIM2, IL20RB, PRIM2, F8, RHAG, TGM3, DUOX1, TBX2, PTX3, CNTN1, MS4A3, MSH2, TPX2, DSG1, EPGN, ADRB2, BCL11A, NHERF4, SCEL, HOXB9, FGFR4, SCARF2, ZNF750, GJB3, SPP1, SIGLEC5, HSPB2, HJURP, TNS1, CCKBR, CD33, SIX1, DSG2, PROK1, ABLIM3, HTR3B, NPFFR2, PLD1, DKK1, DHH, MARCO, FERMT2, KIF15, KIF18A, TGM2, EPHB3, RRM2, LYPD3, LIPF, KCNA5, RCC2, VIPR1, KCNK3, GATA6, SFTPA1, FGF12, COL2A1, PF4, PMAIP1, CEACAM3, HTR3A, STMN1, NEFL, CDC45, BAG4, GCLM, TP63, MIS18A, FGF2, EPHA7, SCARF1, FOXM1, NMUR1, RCVRN, PRSS21, NME1, GP2, GP6, COL17A1, DTL, GABRG2, MEIS1, MAFA, F2RL1, FBXO45, GAD1, KIF17, WNT5A, DSC1, SYNE1, CRABP2, CACNA1C, A2M, ORC6, SFTPD, SSX2IP, TAL1, FGFR3, FOXH1, MMP13, FZD4, CCK, TRPA1, ACTL6A, RRM1, ACTN2, COL4A3, IAPP, CKAP2, H2AX, GABRR2, MS4A2, FOXN1, OSR1, NEXN, NKX3-2, PRIM1, IL22RA1, CDH18, SLC9A3, PTH2R, MYL2, BMP10, CALCRL, TCAP, P2RX2, RNF112, E2F2, CD34, CAV3, LMTK1, HSPB6, USHBP1, CD79A, RND2, RGS20, GPRASP1, UCN2, AKAP12, KCNH1, FOXE3, SLC4A1, UHRF1, PLEKHG6, NME2, SHCBP1, GJB6, PTPRF, NCAPD2, PLK4, FBLN5, MYBL2, FSCN1, INCENP, PROKR1, ABCA4, PTTG1, UGT2B17, FZD6, CCL26, CCL2, TIMP3, DAZ1, ITLN1, UBE2T, PECAM1, EHF, GAPDH, CDCA5, RAD51AP1, SFTPA2, AKAP4, SDC1, TBXA2R, DBF4, SOX2, LGR5, CDT1, NKX6-1, ACTC1, KLK5, PROK2, OLFM3, RACGAP1, RAB26, ADAM12, PNLIP, CENPF, TP73, THBS1, GPIHBP1, PPP1R3A, FOXA2, OTX2, CDC25A, PI3, CCNB2, SELP, RLBP1, SCUBE3, CXADR, ITIH4, MYCN, IL21, MYO3A, GINS3, MMP9, COL13A1, SOX9, AURKA, PADI4, KCNIP1, SSTR5, LTF, PKP2, GINS2, FPR1, DNMT3B, NCAPH, HOXA13, SCN4B, EFNA4, EGFR, CLDN1, SPMAP2, RHOJ, NPR1, CDC25C, PKP3, CXCR1, HBG2, CDKN2A, NMU, ACACB, USH1G, EPHB2, AOC3, GNA14, CENPE, ECT2, PAX2, CDCA4, NXPH2, VANGL2, SPC25, NOTCH4, SV2B, MYT1, MAG, HSD3B2, PKNOX2, DHRS2, SCGB3A1, POLQ, FGF7, BUB1, BMP7, ALOX5AP, MAPK8IP2, TRPC4, CHAF1A, NKX2-1, EDAR, OMG, ISL2, RAG1, ITGA1, CR2, IGFBP2, GYPA, EEF1A2, CASP14, CALCB, CDH2, RIPK4, NKX2-5, NOS2, ICAM2, SERPINB5, ALOX12, ATAD2, PAX5, TFRC, PER1, ZBTB16, KCNG1, NGB, PFKP, RAC3, CDCP1, MMP3, IL19, RPS6KA2, CSE1L, GCLC, SKA1, ANKRD1, ADRB1, TCF19, DLC1, LNX1, ELAVL4, FGF21, INSM1, FGFBP1, ALB, STIL, CACNB2, IZUMO1, KCTD1, MCM7, WDR62, ELANE, POLE2, DLX2

Column: mmc5.xlsx-PAAD-Name
Caption: Supplementary data 5
Genes (847): RGS4, SCGB3A2, MRC1, TPM4, TRAT1, MYLK, C5, PRKCB, MARCKSL1, ITGA11, TIFAB, EYA2, CD68, FERMT3, SERTAD1, HSD3B2, EPHA7, PNLIP, PAX5, ITGB4, CSTA, LTA, PYCARD, MMP1, CCNA2, HSPA6, ESM1, MCM10, CXCL2, DPP4, NRP2, CEACAM1, SELP, CD6, LCP1, HLA-DMB, COTL1, TNC, CD1A, SPAG5, HAS2, HCN2, GP2, PKM, MMP10, CD19, PPBP, IL20RB, C1QC, SNCG, TREM1, SPN, CD79A, TACR1, KCND2, CCL7, ZBP1, MDK, PTTG1, LPA, TOP2A, ANGPT2, STING1, CTSB, MYO1E, ABCG5, IL21R, FGFBP1, WT1, TLR10, SHH, CENPF, TIMD4, FCGR3A, WNT4, CD58, DAZ1, SHCBP1, E2F1, BLM, CLCA1, HLA-DQA2, MYL2, DLX5, PIWIL1, EREG, SHC4, DBH, CKS2, SLC2A1, IL7R, MYOF, CDC45, PLAUR, CXCL5, VSNL1, NCF2, RRM2, ELF4, HBZ, TTK, LTB, AURKB, GDNF, EPHA4, FOXP3, MAP4K1, CDT1, EFNB2, ROS1, INHBA, VCAN, NPR3, MISP, CDCA5, PLA2G2A, PLAT, ITGAL, NOS1, ABCG8, ANKS4B, GTSE1, PLN, PTPRC, BTLA, ICAM4, SPARC, GAP43, CCL17, NR5A1, COL8A2, SIT1, HR, DEFA1B, COL17A1, ARHGDIB, LOXL2, BIRC5, EPS8L1, MMP16, FFAR2, TPX2, BIRC3, SKAP1, KCNK3, ROR2, CDH23, NT5E, SFRP2, NRG4, CCL22, RAC2, SFN, KRT1, HLA-DOA, BUB1, TUBA3C, LIPF, NPPA, ANK1, GJB6, FPR2, FBN2, GFI1B, NMUR2, ECT2, LAMA3, SOSTDC1, NCR1, IRF4, ACTB, CRABP2, APLN, CDK1, ITGB2, SEC14L2, POLQ, REN, RGS6, COL1A2, MYH2, GCNT1, FSCN1, PIGR, PLA2G1B, DLGAP5, CD3D, ADAMTS12, KLB, CD27, XIRP1, UBE2C, MEP1B, SCT, IFIT2, ACTA2, CCNA1, CCR9, SERPINB4, HTR1B, RORC, RAD51, ALPI, GNA15, CYP24A1, NRG2, LCN2, EFNA5, CD2, PPP2R2D, ATOH1, PALLD, SDC1, C1QB, BGN, TNFSF15, LGR5, CCL21, CCL19, ITK, CD247, DHFR, ADGRB2, CDA, FGF20, CTSS, FZD10, BMAL2, CD79B, EFNA2, AGR2, FHL2, MACROD2, GCAT, CCR7, BANK1, ADAMTSL1, UHRF1, NR1I2, SIX1, GBP1, FCGR2A, MET, MYB, S100A10, SRMS, WNT7B, GPHA2, COMP, GRIN2D, THBS2, CGA, CCR6, CCR4, VDR, KCNMB1, PLA2G10, CTSK, FOXI1, CKAP2, USP17L2, THY1, IBSP, MMP12, OSM, LTBP2, HLA-G, ZG16B, AHR, CXCL14, FBN1, UCN2, NTF4, UBASH3B, EPO, CDC25C, ODF1, PIK3CG, XCR1, EFNA3, CRLF2, ASPM, FPR3, GRAP, HOXC11, LAMB3, BDNF, TNFRSF11B, HOXC8, BTN1A1, UTS2, H2AC13, CD28, POU2AF1, ADAM19, MYL9, TNFSF9, ADAM28, KIF20A, AOC1, EXO1, HAVCR2, NELL2, DNMT3B, IRF8, TIFA, MME, TK1, COL6A3, CTRC, TNFAIP6, LUM, GLI1, MMP11, USP44, ANPEP, FERMT1, SYT6, PAX2, HLA-DQB1, ANXA2, AURKA, CLPS, SNX20, HMCN1, SH2D1A, KIF15, FGF1, LGALS3, ENO2, BRSK2, FCER2, CNTNAP2, COL1A1, COL4A2, CDCA7, LGR6, ITIH2, NDE1, TIMP1, COL4A1, CD40LG, HOXA10, SEMA6D, HJURP, CD48, LGALS3BP, HOMER2, EPHA3, CCL8, MYOC, ARPC1B, GAPDH, FGFR3, CCL3, IL1RN, RAD51AP2, APCS, TRPM8, HCN1, CCNB1, MSLN, CIT, MATN3, TERT, GZMA, ZPLD1, KIF23, GPSM3, CMKLR2, TP63, CENPA, CDH2, HOXA13, FCER1A, EGF, FZD9, NOX4, ORC6, TSHB, CCR8, TFF3, ITGA4, SHANK1, CCL15, COL8A1, CR2, CHRM3, ACTN2, MUC3A, PLK1, PROC, RYR2, GATA3, IL1RAP, NUSAP1, RHOH, PDPN, SPC25, LMNB1, CD3G, MMP3, PDLIM7, MUC4, BST2, TNFSF18, RETN, WDR62, CD55, PLS1, TFAP2A, EFNB1, GZMB, RDM1, IKZF1, TUBA4B, CSF2, TENM4, ITGAD, GJB2, MAP1A, IFIT3, ITGA2, E2F8, CHRNA3, LYZ, HMX3, CD22, MS4A1, KIF2C, GRPR, SPRR1A, CR1, FGF17, CD70, CD82, PITX2, ECM1, PLEKHH3, SPC24, CYP4F12, E2F2, UMOD, CDC20, HBEGF, KLF5, IL12RB1, AXL, DDX60, CYP2C9, IFI16, MAPK8IP1, HLA-DRB5, CD3E, DTL, LILRA4, GFI1, STMN2, TG, DEPDC1, TNFRSF8, CXCR4, ISG15, CD180, PSMB9, CDX1, COL26A1, CCL25, CHRNB4, CCL20, PLXDC2, COL5A2, ITGB3, ACTA1, COL7A1, CLSPN, CORO1A, KIF18A, KIR2DL4, SELPLG, TRPV6, XCL2, FBLN2, APOE, LGALS9, AMY2A, MCHR1, IKZF3, OSBPL3, KRT5, MTUS2, TNFSF11, GJB3, FN1, KLK4, SLPI, RENBP, TSLP, RSPO2, ITGB6, CCKBR, MYRIP, RGS20, CYP1B1, HDAC9, PF4, WNT2, FGF5, BTK, NPY5R, CCR3, SERPINE1, ERN1, CDCA2, HLA-DRB1, LRP8, LCK, KRT14, NCR3, SEMA3C, ESPL1, AIF1, MIA, VASP, TREM2, ESR2, ITGB5, VIPR2, IL2RG, ASF1B, SH3KBP1, CD74, TNFRSF11A, MUC20, THEMIS, LAMC2, GINS1, TLR7, F2RL2, RACGAP1, CARD11, MUC7, CFL1, HLA-DOB, SLC24A3, XBP1, GINS2, CXCL9, KLK1, SERPINB2, SYNC, IFNG, CCIN, PLA2R1, CAMK4, SEL1L, PIM2, CD5, S100A4, RUNX3, GLI2, PLAU, CLIC1, PENK, DUOX1, MELK, ZIC2, NPY4R, PTK6, FOSL1, MAD2L1, MMP7, SEMA7A, HLA-DQA1, TTN, SEMA3A, FZD7, HMGA1, RUNX1, TNFRSF10A, PLK4, ALB, GRIN2C, MMP2, IGFBP5, LY86, OPRK1, CCNB2, CXCL8, EYA1, CEL, TLR8, GAST, FCGR1A, HOXB13, PRSS3, WNT7A, CD4, C2, ADORA2B, MMP13, USH1C, PRSS2, MST1R, MFAP2, BUB1B, NEK2, F5, NMU, CTNND2, WNT8B, PAK3, NPPC, GDF5, SPDEF, AREG, NCAPG, HOXB9, FCGR2B, UPK3B, S100A11, GPR132, HLA-A, BACE1, PLXNC1, SH2D2A, STAR, MYCN, P2RY2, VAV1, NCAPH, PITX1, UBD, TNFRSF18, PFKP, LGALS1, KIFC1, CCK, FUT2, SCN1A, TNFRSF6B, GINS4, TFF1, ZWINT, IL2RA, PSMD6, PRSS21, SOX2, PDIA2, PPARG, DGKI, HLA-F, SLA2, CD1E, HMMR, CD248, IL2RB, FGF21, AMHR2, E2F7, KCNA2, TWIST1, ITGB7, CYP2B6, APLNR, MUC16, CCL5, H2BC11, IVL, CA9, TACC3, TMPRSS15, KLK5, APOC2, CDKN3, GPNMB, SRGN, RUNX2, TRIM29, CEP55, DAZL, PNLIPRP2, KISS1, PMCH, BLK, FGF14, DLGAP1, LYPD3, CNTN1, SERPINH1, AIM2, RAD51AP1, COL3A1, ANTXR1, PDCD1LG2, JCHAIN, MKI67, DTNA, LAX1, RELN, TYROBP, B2M, BMP7, PKMYT1, FGF19, WNT10A, COL4A3, CDCA8, CDKN2A, SELL, ACAN, CXCL10, ITGA3, DIAPH3, MSX2, IGFBP3, DMD, CLDN2, PBK, MUC2, IRAK2, AFF3, AFAP1, LST1, CTRL, CTLA4, GNGT1, CCL13, SKA3, PEX5L, GUCY2C, LOX, TMPRSS6, CENPE, LTBP1, TNFRSF9, HMGA2, COL6A2, FBXW12, NCF1, CNN1, MX1, SERPINA1, XDH, CD1B, MMP14, IL22RA1, CYP17A1, F2R, ERBB4, SIM2, HLA-DRA, ABCG2, CAPG, HLA-DPB1, GALNT4, KIF11, PMAIP1, NUF2, IL1R2, KRT7, IL1A, MARCO, HAVCR1, FGF18, IL12RB2, FOXM1, ADAM9, HLA-B, CCRL2, UGT1A6, PPY, ANXA1, EPHB1, SERPINB5, LY96, PROP1, STMN1, VNN2, ABCB1, PTPRH, FAP, NRG3, C1QA, TGM2, NPHS1, LEF1, KRT2, PTGS2, SHC3, NHERF4, LHB, SERPINA3, CTRB1, TNFSF8, ERCC6L, IGFBP1, CXCR3, TSPAN1, CHRDL2, EPHA2, HLA-DQB2, FOXA1, BPIFB1, IL12B, AHNAK2, NDC80, SLC9A3, SLC39A14, IFI27, CXCL13, GRN, PDCD4, BMP4, FLNC, CD86, VEGFC, GATA4, KIF4A, CENPU, GRB10, GPC5, TAC3, MMP9, RHBDL2, PDCD1, SERPINE2, KPNA2, CFH, ADAM12, RMI2, RASGEF1B, BCL2A1, LCT, BPI, DRD1, UPK1B, CLCA2, CRHR1, CMTM3, CCL18, PTPRCAP, PRR5L, EPHA8, LY6E, HLA-DPA1, DAPP1

Column: mmc5.xlsx-PRAD-Name
Caption: Supplementary data 5
Genes (126): GNRH1, PNLIPRP2, ERG, MPZ, CSF3R, CYP17A1, DEFA5, L1CAM, FOXL2, LHB, PTGS1, EEF1A2, IDS, PRSS2, MMP9, COL4A3, STAR, SCN5A, COMP, HBB, CLDN18, PBK, GPRASP1, GATA5, NPY, CYP19A1, COL7A1, RSPO1, P2RX2, MEIS1, S100B, LGR6, NPFFR2, PRSS1, GSTM2, P2RX1, ANGPTL3, COL9A1, ELANE, ITGA5, CIDEC, LEP, CGB7, CDC25C, HOXD9, COL2A1, AVP, TRIM9, INS, CIDEA, CRP, NTRK3, IL19, FGF17, CLPS, TSSK2, HSD3B2, POU5F1, NCAM1, TPX2, EPHA8, UCN2, TRPC7, MMP26, GJB1, CLDN19, CGB5, TLR9, ISG15, CAMK2A, MSS51, SFTPB, PNLIP, PGF, MATN1, GNG13, DEFA1B, TBX2, TOP2A, TSPAN1, SERPINA5, CENPF, F5, PCDHGB1, NPY4R, SLC22A10, TTR, SNAP25, HBA1, AQP2, HOXD3, COL6A1, NTRK1, PAX3, HBG2, EFNA2, COL4A6, GSTM1, HMMR, NTF4, SOX10, GNB3, HBZ, TSKS, BMP1, HJURP, CAMK2N2, ANGPT4, MATK, CHAD, CRHR2, DEFA3, NR5A1, MMP3, HNF1A, NKX2-1, INSRR, AGER, TRPC3, CENPA, IL20RB, PCDHA1, SHC3, KRT85, KLKB1, LHCGR

Column: mmc5.xlsx-READ-Name
Caption: Supplementary data 5
Genes (875): DEPDC1, GAS1, PGR, CD36, GRIA3, PMCH, PGLYRP4, NPR1, TRDN, CALD1, DLL3, CCN5, SYN2, GNG4, HAND1, KCNMB1, DLGAP2, EFNA4, NRTN, PTGER3, PDE4D, HDC, FLNC, MEP1B, CDKN3, FERMT2, PITX2, PTPRN, POMC, DDR2, RUNX1T1, TNS2, MTUS2, ECT2, UGT1A6, CXCL8, CASK, GRK1, PHKG1, MT2A, FGF19, CXCL6, RAPSN, GAS7, P2RX2, NGB, GDNF, ADCY5, OPN4, PCSK9, KRT27, FGF20, CENPF, GABRR1, MYBPC1, HSPB7, S100B, GPLD1, PKD1, IL1RAPL1, SHC2, PIWIL1, PRKG2, SPINK1, PLEKHO1, CCL2, BAAT, GNG7, PKP1, KPNA2, RBPMS, EPHA6, PLK1, MAP1B, NEK2, CCNA2, SYN3, ZIC2, KRT18, FOXG1, KCNH2, KIF23, PYY, SOCS2, GABRG2, RRM2, SMTN, ERBB4, GRIN2A, ITGA7, NDC1, KIFC1, UBE2C, DEFB4A, REG1A, S100P, KRT1, ITGB3, TCN1, GLI3, TAGLN, SOX4, MYL9, AXIN2, ORC6, DACH1, F5, MCM10, SORD, PRKCG, ELAVL4, WWC1, STRA6, CDCA2, FBXO32, KCNMB2, SLN, ITIH4, ADAMTS12, BMP4, CDKN2A, HPN, CFTR, ROR1, CDT1, HRC, XKR5, DKK1, RRAD, IL22RA2, GRIK5, ZBTB16, RPA3, SLC26A9, RAD51AP1, MMP10, EPHB2, CAPG, WNT7B, MATN3, POLE2, ACAN, JAM2, AURKA, RND2, KRT5, TSKS, CYP2C9, PHLDA1, KCNAB1, CLU, FANCF, NPPA, CKS1B, CHAT, LIFR, TSSK2, GALR1, AR, GABBR1, IL22RA1, CARD11, NME2, E2F8, NTRK1, MAPK10, UNC5D, MPZ, SCUBE1, TNFRSF11B, ATAD2, USP44, DLG2, IGFBP2, DIAPH3, OLFM3, SLC8A1, SPC24, EPHA5, AMPD1, NOS2, NTNG1, MUC20, KLF9, TMSB10, HCN1, NXPH3, DRD2, TRIM71, MUSK, MYB, ZWINT, GABRR2, HOXA4, NLGN3, GPM6B, KLF15, ARID3A, PGM5, KISS1, PSD, ADRB2, RNF43, USP26, HRH3, SST, FSTL3, SKA3, ANK2, CHEK1, RLN2, PRC1, EPM2A, CAPN3, NOS1, NRSN1, DLK1, SLC22A17, SORCS3, AKT3, MYLK, SNCG, CDCA8, VSNL1, TBC1D1, SLC5A1, FGF7, MSLN, MMP9, MYL2, IL19, SCN1A, FOXP2, ACTN2, CCNB2, ST8SIA3, INHBA, NR4A3, TOP2A, SERPINA3, ALDOB, HSPB6, IGFBP1, CDH10, FLRT1, GPRASP1, BIRC5, GLS2, F12, PTGS1, NTN1, TUBA1C, RXRG, CCNA1, GRIK2, CDON, LGR6, SFTPD, MMP3, SLC4A1, STMN2, GRIN2B, PARD6B, SLC26A5, PTX3, DHRS2, NHERF4, KCNQ1, ERCC6L, ROR2, CUX2, KRT17, CGB5, CCL20, CDH1, KANK2, HSPB8, EXTL1, WWTR1, PRLR, EPB41L3, NEFL, MMP13, KCND3, TRPC1, MSTN, CACNA1A, F7, GHR, STOM, WDR62, SALL2, TK1, CTF1, HOXD3, HNF1A, NTRK3, SLC22A11, NRXN3, RBP4, CCL26, RLBP1, AURKB, MUC16, FANCB, KIF18A, CTRC, NPHS1, CENPH, GRIK1, FST, EPHB3, FOXM1, ASB2, PTGIS, CSF2, PLEKHH2, TP73, NCAPG2, CLDN5, KIF4A, MYH2, CDK1, LGR5, MET, HSPB3, CDC25C, HMGA2, USP9Y, CENPU, DBF4, ACTG2, CCR8, ZFHX4, POLR1G, IGFBP6, FERMT1, DDN, AGT, ZFPM2, SOX10, KDM5D, NFASC, PRKAA2, SERPINA5, PRAME, CTSV, STEAP4, ATP1B2, CHRM2, CCK, CACNB2, KIF11, MSS51, ADAM12, ANKRD1, DEFA5, CHRM4, ANGPT4, WNT11, AGER, INSRR, FZD10, CCNE1, RECQL4, SHH, JAM3, PROKR1, UCHL1, RLN1, NPY2R, GCNT1, FGF23, DSN1, RSPO2, MAGEA11, SLPI, NPR2, MPDZ, HBB, CENPE, CSE1L, TNNI3K, CIDEC, CCND1, EREG, HDAC4, DLX3, CENPA, MYOM1, DTNA, SPC25, GJA3, JPH2, HBA1, LFNG, SNCB, CYP3A4, PCSK1, BRIP1, GRM6, SERPINA1, MYBL2, HMMR, ZEB1, BAMBI, CNTNAP2, HTR2B, CRYAB, ANKRD2, FGF22, C1QL1, CDH3, PKNOX2, AJUBA, PTGDR2, CCNF, KIF20B, MFAP4, SPTBN2, MYBPC3, SLC2A1, UPK1A, ORC1, NMU, CXCL9, TBX1, PRKCB, FXYD1, TNFSF14, GRIA4, GNAO1, TPM1, SIM2, FGF2, ASGR1, DES, NR0B2, LMTK3, CXCL17, NR1H4, PRL, APOBEC2, ALPP, CCKAR, PI3, HELLS, SCUBE2, KY, CRLF1, TTN, TGFB1I1, PAK3, PF4, CHRDL2, KIT, NLGN1, TPM2, PGLYRP3, DEFA1B, GRIA1, CACNA1H, SMC2, NGF, TNC, SFRP1, CDH23, TGFBR3, GINS1, PMAIP1, MMRN1, NCAPG, RNF180, GTSE1, LMNB1, PCNA, DEFA3, P2RY1, ITGA5, KIF15, CXCR3, NLRP1, NLGN2, PACSIN1, HJURP, GZMB, CEBPD, H3C12, REN, PRRT2, NUSAP1, MAD2L1, GAP43, ANOS1, PDLIM7, UTS2, PALLD, GNGT1, TH, CDC25A, RAD54B, USP2, AKR1C4, SIX3, MEIS1, HCN4, CCL18, CXCL11, HSPA2, ADRB3, TEX14, NUF2, GRHL2, FGGY, LMO1, PBK, EPHB6, MMP11, BRCA1, P2RY12, NCAPH, TMOD1, MKI67, FOXA2, RCVRN, PROC, PTTG1, TNNI3, TNFRSF6B, EPHA8, FANCI, CIDEA, MMP1, WNT2, HBG2, GRIN1, KIF20A, GFRA2, TICRR, HAND2, FHL1, GDF5, KCNN4, HTR4, CNTNAP4, ROBO3, TLR9, VIPR2, NRG2, ADRB1, MDFI, FGF16, DMPK, GNG3, E2F1, MMP12, P2RX1, SYNE1, PLN, AMPH, CLDN1, CNN1, ASF1B, SNCA, RFC3, PTTG2, KCNA2, PDX1, PRSS1, COMP, FAM107A, EXO1, GRIN2D, DIRAS3, TAT, P2RY14, NGFR, PPM1H, NRXN1, NEXN, BORA, PER1, ETV4, TCF7, PTPRM, SNAP25, KLRC4, OTX1, SORBS2, RMI2, COLQ, TRIM9, KCNIP2, NME1, MAP2, LEP, TRPC4, PTGDR, LPAR1, NPPC, FGF17, UGT1A9, NRG3, ZNF382, KRT36, PPBP, RSPO1, CAV1, WNT1, ITPR1, ABCB11, ELANE, LRRK2, TSHZ3, MITF, MELK, LEF1, CNTFR, MAPT, CTSG, PROK1, WFIKKN2, TTLL6, TENM1, SLC25A4, SCT, APBB1, CXCL12, TAL1, GDF1, GCM1, CCNB1, RAD51, FOXP3, SIX1, GFAP, BMP7, CXCL5, CCL17, CDC20, CNTNAP1, DRD5, ITGA2, FOXI1, L1CAM, ALK, CASKIN1, SLC1A2, FLNA, ADRA1A, CHRDL1, AKAP6, APOBEC1, MSX2, ADGRB1, HOXB1, PAX2, TTK, ANPEP, RTN1, NOX1, UBE2T, FANCA, KREMEN2, HMGA1, SPP1, IL22, CCKBR, SLC7A11, HSPD1, MAP1A, GABRB2, GADD45B, MME, FNBP1, KIF24, PCSK2, NDC80, CHAF1B, TRIM63, RYR2, PTPRO, CDC6, IGF2, MTTP, GINS2, AKAP12, CACNA1C, UGT2B17, PTK7, CCR6, SHC4, GATA4, PHLDB2, GRIA2, CCR10, FGF10, FGFR4, ANKS1B, RDH5, STIL, SOX9, KIRREL3, BCHE, MYOC, ADD2, HTR2C, USP6, PHYHIP, POFUT1, PAK6, LAMB3, FEN1, PKD2, CASQ2, KLK6, SSTR5, LRRC7, BUB1B, PPP2R2B, KCNE2, CNKSR2, CTNND2, FGB, KCNA5, GNG8, DCT, WNT9A, PEX5L, MCM2, DTL, TNFSF11, PROX1, PTN, BOC, CA2, GNB3, ACTA1, TACC3, NLGN4X, IL11, DLG4, PRPH, ARHGEF17, CDCA7, TPX2, PTPRZ1, GINS4, EPHA7, E2F7, FGFR2, RNF112, TRIP13, HAVCR1, IL17A, KCNMA1, EIF6, SERPINB5, UGT2B4, PLK4, ADAMTS1, SYT6, CNR1, AFP, HOXB9, KIF2C, RORA, AZU1, CGA, GFRA1, HSPB2, CHRNB4, PTPRS, ASPM, HOMER2, RYR1, KCNIP1, SKA1, AHNAK, AREG, NCAN, GJB1, SHCBP1, CEP55, SORBS1, PCSK1N, BRSK1, DAPK1, EYA1, REM1, CXCL10, NCS1, TRIB3, FGFR1, KRT14, TPH1, ADRA2B, MCM4, CHMP4C, ADAMTSL1, KLKB1, ACKR1, STMN1, GPR17, CYP26A1, CLSPN, CHRNA4, CHRNA3, FGF5, ULBP1, NTS, IL1B, GH1, CYP2B6, PTPN5, LRRC4C, LCN2, NFATC4, SLC6A4, CLDN2, MAG, MMP7, CDC45, LAMC2, CMA1, DLGAP5, ESPL1, NOVA1, LMNB2, TSPYL2, CAV3, CAMK2A, UHRF1, PKMYT1, CDCA5, NCAM1, SVIL, DMD, PPP1R14A, ARC, ATP2B4, HNF4A, HGFAC, BCL6, EYA2, CKS2, KCNQ4, BMX, RGS2, CNTN2, GNAZ, GRB7, IL20RA, BUB1, BLM, PHOX2A, COL4A3, ACE2, SPAG5, RBL1, BRCA2, EFNA3, UBD, GNRH1, RPH3A, ATP2B2, KCNE1, FKBP5, SRPK1, MYOCD, TACR1, SERPIND1, EFNA5, CKAP2, ACTN3
